Paper: PMC6930828
Source: Rummagene, which extracts columns of genes from supplementary tables. Genes are given as human symbols even where the study used another organism, and not in the table's order.

Column: CNS-26-66-s007.docx-0-Pro_name
Caption: Figure S2. Further comparison of the above data revealed 37 differentially expressed proteins (Table **S5**)  Click here for additional data file
Genes (31): SERPINF1 UTS2 HSPA8 COL1A1 LRRC74A GDAP1 PRDX1 GMPPB RAP2B RBP4 CD5L SPRY1 HSPB1 FUBP1 CBL TRAP1 FN1 AMBP GPHN COL14A1 AZGP1 CKAP2L GPLD1 COBLL1 AHNAK CA1 PTBP1 ANXA1 PKM ZFHX3 COL25A1
